Paper: PMC12127631 (part 3 of 12)
Gene lists read by software from the paper's tables and supplementary files (Rummagene). Names were converted to human gene symbols, whatever the organism studied; row order is not kept.

Column: mmc3.xlsx-3-gene
Genes (1670): ECM2, GNB2, ATP5F1D, NDUFAF3, MRPL43, HLA-C, LSM4, CHCHD1, FAAP20, LMAN1, CISH, SMC2, CASP6, SIGIRR, ZGRF1, STK16, APOBEC3C, RBM42, SEC11A, TBC1D10C, LDHB, TMEM107, SNF8, KNTC1, NCR3, APH1A, MYL6, CYB561D2, NIT2, MCM10, TACC3, ELOB, POLR2H, AKT1, RHEB, RPS16, ABI3, TMEM223, RPL13, REXO2, DCTPP1, CENPH, MRPL27, YPEL1, CNIH4, AKR1B1, JPT1, MRPL21, CSE1L, ERI1, LSM6, RPS8, SPC25, UQCRB, EMC9, CDK4, MRPL37, CDKN2D, TRAPPC1, MRPL39, FAF1, BLOC1S1, FLOT2, TMEM126A, TOR3A, TYMS, ABHD17A, HCFC1, AP2S1, SRI, LY6E, GEMIN2, GLO1, HAUS2, SF3B2, G2E3, TSFM, DAD1, RACK1, BOLA3, CTSW, XTBD1, UBAC1, E2F4, ARPC5L, PRELID1, RPS15, HAUS5, NUDT21, MIEN1, H2AZ2, FIGNL1, ANAPC15, H3C7, PSMA5, RABL6, CZIB, RPL35A, CENPM, MZT1, COX5B, RPL24, UQCRH, PRPS2, ITM2C, FANCA, SNRPA, MYL6B, CISD1, SCCPDH, OSGEP, RPL39L, RAD54L, TPRKB, SMC6, CENPN, COXFA4, ATP5MK, HPRT1, TAF1B, TZMP1, CENPQ, EID1, CYC1, CHEK2, MAPRE1, ECT2, RAB1B, PRADC1, PSMB6, MRPL28, H2AJ, CLTB, UFD1, CRIP1, LRRC45, MMP25, TBCB, CNTROB, PSENEN, SLC20A1, NSMCE4A, MRPL18, SPAG7, VDAC1, ZWILCH, RNF167, BUB3, MIF4GD, CNN2, PPM1G, GMPPB, SF3B6, SLX9, MIS18A, NET1, SNRPF, CENPE, THOC7, TECR, ATP5MC2, CIAO2B, GET3, HPF1, TEX264, MBD4, RPL3, GTF3A, SNRPD2, SAP30L, DTYMK, ARL6IP6, MRPS15, H2AC4, ZFP91, ITGB1BP1, TOE1, BOLA2, CENPI, SUZ12, HDDC3, ERCC6L, PSMA7, MOCS2, FKBP3, NDUFB3, NDUFB4, ECH1, CENPB, RBBP8, HNRNPA3, MASTL, HOPX, MCRIP1, CXCR3, FRG1, KNSTRN, CDKN2AIP, GBP4, ARLN, PLK1, POLA1, LIN9, H4C3, RRM2, ACAT2, SGO1, LBR, PSMB9, ZNF706, SS18L2, RPS28, ACYP1, SIT1, LRRC42, NCAPH2, MRPS11, TAF6, HP1BP3, UHRF1, TFDP1, SF3B5, MRPL54, H2AC15, HNRNPAB, SUB1, SACK1D, SPTSSA, PARD6A, POLR3GL, GUSB, MCM6, GTSE1, MRPL57, PSMC3, CEP152, GPX7, ITGB2, POLR2G, CEP192, DNAJC19, RAC2, TMPO, DDOST, RALY, MMAB, DCP2, INO80E, PPDPF, HIRIP3, MESD, IMPA2, PNKD, MSRB2, MPG, CD3G, EIF4A3, H1-3, PNKP, CCDC18, RBM3, PSIP1, MRPL11, GTF2A2, FAS, CCHCR1, TSTD1, TXN2, NRM, PRPS1, HLA-F, EIF2B2, ZCRB1, TMEM14C, METTL4, BANF1, ABHD10, FAM111A, CORO1B, RPS14, H2AC8, SOD1, NAA38, ACADM, FGFR1, UBE2I, HAPLN3, TRIAP1, MRPL22, HAT1, MRPL41, MTBP, GINS2, SLC16A4, EXOSC3, SNRNP25, POLR2L, RPLP0, PSMG1, PPP4C, ACTB, TICRR, PDCD7, PYCR2, DEK, TMSB10, NUP37, UQCC2, MYL12B, ARHGDIA, ATRAID, SSNA1, LMNB2, S1PR4, PHGDH, GFUS, EIF3K, SUMO1, KMT5A, VPS28, MALSU1, PSMB2, PKMYT1, MRPS26, UBE2A, NDUFA12, MRPL34, EEF1G, TOMM5, RPS5, TMEM256, FAM76B, CDCA3, RPL26, LIME1, SNRNP40, PYCARD, SPDL1, RPS23, MYO1G, PRKCSH, COX6A1, H3C4, RGS14, IFITM1, PCMT1, VPS25, COX17, POLE, ORC6, KIF2A, SNRPD1, EEF1D, MMD, FUNDC2, TCEA2, ARPC3, RFC3, LSM8, UBALD2, BABAM1, MRPL51, ATP5MF, ATAD5, GNAI2, FUS, BAD, POLD2, ING1, ING2, DHPS, PBK, HDGF, BRD7, CENPK, GTF3C5, ASPM, GCHFR, BRI3BP, MZT2B, CDC20, DPM3, GZMK, CNTRL, SRSF4, PARP1, H3C3, SPTBN1, RUVBL2, ALOX5AP, BUD13, PCYT2, NFYB, CISD3, RPL27A, NCAPH, EIF4EBP1, BCL2L12, SOCS1, ARL2, DUT, GTF3C6, H1-10, CTNNAL1, CDC45, CTDNEP1, HNRNPUL2, NUCKS1, TMEM11, MTFP1, OIP5, ANP32B, TMEM14A, KDELR1, XRCC3, ABT1, GINS4, GUCD1, TRIOBP, SAP18, COMMD3, CORO1A, APOBEC3H, WDR83OS, SUCLG1, WRAP53, CD7, NDUFA7, NDUFB9, BARD1, CYB5A, HAUS6, DHRS4, CSRP1, DGCR6L, TP53I13, VMA21, PSMD13, RPLP2, RER1, E2F1, UQCRC1, RPL17, PRPF38A, UBB, TIPRL, PIF1, MTHFD2, CHRAC1, LSM3, SRSF9, PSMG2, COTL1, NAA10, FUT7, S100A10, SAXO6, PFKL, HSD17B10, ZNRD2, DCPS, SRSF2, ARHGAP11A, RAD21, TXNDC12, REX1BD, DSN1, POMP, HPGD, DNAJC8, MCM5, NUDT5, IMP3, PSMD7, H3C12, RAB33A, ZNF367, ANXA6, UBA52, PSAT1, MRPL16, SLC25A6, FADD, MIS18BP1, RPS25, RBBP4, UPF3A, TMEM18, MSMO1, MRPS7, DNAJC9, S100A4, COX6B1, IDH3B, ILF2, RNF126, RPS11, ORMDL2, COX6C, CMC4, RPL21, UBL5, TSPOAP1, NAP1L1, LGALS1, GSTK1, CYP51A1, STIL, ZNF511, TTF2, DBNL, PMVK, RPP21, SHMT2, MRPS34, MYL12A, ANLN, POLD1, RAD51AP1, ESYT1, RPLP1, TFAM, RPS2, CUEDC2, TCF19, NDUFC2, SSR2, SFMBT1, PLEKHF1, SNRPD3, CD52, TIFA, TRAPPC4, SFR1, PXMP2, TMEM160, MAGOHB, RFC5, RBL1, ITGAE, GGH, NUP210, THAP7, NIT1, H2AC6, SYPL1, IL2RG, RCCD1, POP5, CHAF1A, GPN3, PPIH, LMO4, DMC1, YBX1, CEP76, HCST, TEDC1, CHMP2A, RASSF1, SLC25A3, FANCM, ARPP19, POLR1H, RBBP7, RPA1, PSMD8, CDC25A, RPS13, COMMD7, YWHAQ, ATP5F1A, TUBB4B, RPS7, CCDC82, DLGAP5, PPP1CC, RALBP1, POLR2K, IFI27L2, CSNK2B, SKA2, MTHFD1, SNRPA1, CKAP2, RHNO1, PARK7, GRK6, CENPA, RPL35, UBE2C, LMF2, UQCRFS1, TPX2, CHCHD5, PRPF31, THOC6, FOXRED1, GLRX5, IER2, CYBA, CDC27, IFT25, LCK, H2AC17, PSMA4, SEM1, MPC2, SMARCE1, FDFT1, CKLF, RFC1, IL32, UBE2T, PSMA2, SNAPIN, NEMP2, CEP43, GUK1, RPL10A, APEX2, TOR2A, MELK, ECHS1, RPL7A, COPS6, PRDX5, PAXIP1, SAAL1, NDUFS7, ACAA2, FEN1, MND1, SKA3, DCAF15, RIC8A, SKA1, DENND10, C4orf46, NEIL3, CCT8, MRPS33, MRPL38, SLX4, NCAPG, PSMB4, MAD2L1, CCT7, XRCC6, SGO2, TTK, NDUFA13, VIM, SHMT1, HRAS, NELFE, NSD2, TUBA4A, WBP11, WDR76, NENF, COX7B, SIVA1, RPAIN, SELPLG, TK1, PRKDC, NUF2, NUDT22, CCDC34, CDK2, DNA2, ESCO2, DHCR24, FH, MTX1, RWDD1, H2BC18, RFC4, HNRNPF, GNG5, EMP3, HEBP2, CARHSP1, KIAA0040, SPATA33, CYCS, ELOC, SPC24, B2M, S1PR1, CCDC15, SRRT, H2AX, KRT10, TMA7, UBC, CSTF1, NDUFV2, ILK, FAM162A, CMC2, POLR2I, PEBP1, PHB2, STMN1, LIMD2, KIF20B, CBX3, UQCR10, SLC25A1, NASP, KIFC1, DEPDC1, TOMM22, BORA, PCLAF, VDAC2, MAD2L2, HACD3, RAD51C, KIAA1143, ZWINT, PHF19, TMX1, NEK2, ANAPC11, HLTF, HMGN3, TROAP, RPL13A, DTL, VAMP5, RECQL, CKAP5, NDUFS5, WEE1, ADH5, CENPX, EIF3I, CKS2, RPS6, PRDX2, RMI2, RPL7, TBC1D10B, HTATSF1, UQCC3, GEN1, CEP78, POLE2, RAD51, GSDMD, CLDND1, CD3E, PTMA, HAUS4, UBA2, LMNB1, TFPT, HLA-A, HJURP, DYNLL2, NUBP2, HNRNPA1, IFI27L1, PSME2, COMMD4, BAG2, NUCB2, CAP1, RPS6KB2, IDI1, CDCA8, PIM1, EXOSC9, CDCA5, OMD, NEDD1, HLA-B, MMS22L, ALYREF, CDKN1B, SPAG5, MRPS12, RPL29, GAPDH, ENY2, BTG3, STOML2, UBR7, SMARCC2, PARPBP, ICAM3, SRSF10, CDK1, TAGLN2, R3HCC1, HCFC1R1, RPL5, CTDSPL2, PDXP, PDCD5, USP1, LRR1, POLH, PA2G4, FDXR, NUDT1, RPL22, TLE5, ZNF22, SLFN12L, FOXM1, MCM3, ITGB7, CASP2, COX7C, NDUFA11, DBI, RPS17, CEP57, PRR11, NUSAP1, PARP2, MAP2K2, FANCG, TMEM208, CHCHD7, CDCA7L, NDUFB1, POP7, CDKN3, HMGB1, NDUFB10, CENPF, RAN, ZNF83, DONSON, TSR2, GALK1, GPANK1, PMF1, H1-5, RBX1, DPP4, CDC25C, DPY30, HIKESHI, EMC4, TRAT1, NXT1, YWHAH, PRPSAP1, SPCS3, AIP, ERH, TRIR, NUMA1, TMEM14B, RPS15A, CTDSP1, RPS20, MAL, UQCRQ, ACTG1, CEP85, MRPS21, RPS27L, NHERF1, H2AC21, CENPW, MCM7, MRGBP, NHP2, C12orf75, H1-2, RACGAP1, ANP32A, DDIAS, ARL4C, BBLN, EIF3F, SUV39H2, POC1A, MGST3, NME2, MTLN, PPIE, RCN2, CCDC107, DBF4B, DCTN3, PSME1, ACOT7, RPL41, COX7A2, CD99, SDF2L1, PDHB, RPSA, RPL6, MRPS24, PIN1, OSM, RRM1, CCNB2, NPDC1, PTTG1, RBMX, HACL2, VRK1, CEP128, DDB2, SPCS2, TAF10, PSMC4, NCAPD3, SAMD1, SSR4, RPS3, N4BP2, SSBP4, H3C10, APOLD1, TRNAU1AP, IER3IP1, ANKRD39, CDKN2C, NUP85, HAUS3, CIT, RANGRF, CCP110, RBM8A, STX10, EFCAB11, NDUFB8, MZT2A, TMEM179B, RRP7A, NDUFS2, MED30, MAPDA, VDAC3, CDK5RAP2, PSMB8, CEP55, SASS6, PIP4P1, PSMB10, CKAP2L, KRTCAP2, CPAP, ATP5F1B, E2F2, KATNAL1, HILPDA, ATP5MC3, CCNB1, METTL26, DNAJC21, GPS2, HADHA, TMSB4X, ACD, BRCA2, GMNN, WDR62, BAZ1B, PRDX3, RFC2, GGCT, TOP2A, PCBP2, H2AC11, EIF3L, RNPS1, PXMP4, ETHE1, CISD2, MYBL1, COX8A, DEPDC1B, TUFM, IFI16, RPL10, BUB1B, ROMO1, KLHDC3, MRM2, MCM2, FBXO5, NDC1, H2AZ1, SLC25A11, MRPL14, YWHAB, VPS26B, SUSD3, ATP5F1C, HNRNPR, CALHM6, NEMP1, RTTN, BRCA1, MSH2, SAC3D1, POLD3, CBFB, EIF2AK1, KIF15, PNRC2, RPL36A, AAAS, BAX, AURKAIP1, NOSIP, PTBP1, TRMT112, CEP295, KHSRP, MAZ, RPL15, BAK1, SVIP, BRIP1, TKT, MFAP1, NCAPG2, RAB5IF, RPL18A, H2AC13, DCLRE1C, NCAPD2, DYNLT2B, MRPS14, GMFG, PHF7, H2AC12, KIF2C, FAHD2A, TUBG1, MTA2, PSMD2, NDUFAB1, ELP5, GYPC, SIGMAR1, SH2D1A, ENO1, KDELR2, PHB1, DDT, TOMM7, NDUFB6, RPL28, RPS4X, H4C9, RPA2, NME1, SLC25A39, ARF5, NUP107, RPS18, NUCB1, RCC2, FANCL, UGP2, GIMAP4, ITGB3BP, LMAN2, XRCC2, TEX30, BIRC5, SHCBP1, NT5C, HNRNPUL1, BRK1, SLBP, SERF2, CACYBP, TMED4, ATP5PO, COPS3, POLR2J, SF3A2, BTBD6, SLF1, OCIAD2, PFN1, DNPH1, CRELD2, FANCB, CHAC2, KIF11, FKBP8, CDCA7, ISOC1, PRIM1, CCNA2, SMPD4, MTRFR, MRPL23, CBX1, CD3D, PAQR4, IDH3G, MTFR2, CHCHD2, CD320, TLNRD1, RAD1, ESD, CDCA4, CDC6, NDUFS6, C1GALT1C1, NSL1, GMCL1, IKBIP, COX4I1, RPS3A, ARF6, KHDRBS1, CYB5B, TMUB1, LIN54, LAGE3, UBE2D2, PLGRKT, MYCBP, CCNE2, NDUFA2, AP1S1, H2BC15, MEA1, NUDT8, AKIP1, LSM2, GBP1, TRADD, NR2C2AP, CHEK1, FAU, SEPTIN1, NAXE, COX5A, ARMC1, SYNE2, INTS11, GHITM, KPNA2, MT1E, CIP2A, NUDCD2, FADS1, POLR2C, PAF1, C19orf53, TSPO, SRP9, EXO1, CD8B, MRPL55, DDX46, NUP50, SMC4, DHFR, HINT2, ZFAND2B, PCNA, NDUFA1, SEPHS1, MRPS16, PPA1, PLEKHJ1, TCEAL8, COA3, HNRNPA2B1, NDUFA6, RPL30, MRPL9, UBTF, EMC7, PSMB3, REEP4, FADS2, HNRNPA0, ATP6V0E2, H2BC9, CENPO, RPL19, MPHOSPH9, KIF18B, TPI1, TRIM28, SAP30, ATP5PB, HMMR, CLIC1, THRAP3, SNRPC, TMEM106C, POLA2, ARPC5, TMEM141, RANBP1, POLR3K, NUDC, ATP5PF, MRPS18C, KIF4A, SELENOW, OSTF1, MSH5, F8A1, RFLNB, EZH2, NEDD8, CYBC1, RNF187, DAXX, RPL32, RPL26L1, PCIF1, AURKA, NPRL2, SRP14, SCMH1, UBE2M, PSMB1, HMGB2, H4C4, CALM3, SELENOH, ZDHHC13, TUBGCP3, GPAA1, MCUR1, NDUFB2, WDR54, ARPC1B, TESC, TAP1, CCDC167, ESPL1, WDHD1, FN3KRP, ETFB, NDUFB7, ITM2A, SNRPG, MDH2, TTF1, RAD54B, NTHL1, JUND, FBL, GZMA, CENPL, GSTO1, SF3B4, RAD23A, C1orf35, ORC1, GON7, LTB, HMGN1, CCDC14, ATP5MC1, PUSL1, BUD31, FANCI, TINF2, PTGES3, PGP, ABRACL, IDH2, THAP11, SUPT16H, GAMT, FAM89B, MRPL35, GIMAP7, SLC25A5, AQP3, PDIA6, SUMO2, DDA1, RPS12, C22orf39, PSMC3IP, BLM, POLR2E, TRIM59, CD2BP2, TRAPPC6A, CD8A, CEP97, NUDT2, CD81, TUBB, RTRAF, RPL8, CKS1B, MICB, JADE1, LRRCC1, BOLA1, ABHD3, DYNC2I2, TIMM10, LSM7, RPL23A, CDCA2, TMEM50A, SMCO4, GPSM2, RPL39, PPIB, DBF4, CLSPN, RMI1, LRRC59, ICMT, PSMB5, SRSF7, ECI1, PRXL2A, HDGFL2, LAT, DIAPH3, TPGS2, FBXO43, ERP29, BACC1, POLE3, UXT, PET100, KIF23, NACA, TMEM238, DSCC1, RABIF, UBE2L3, TXN, EIF2S2, PSMC5, C12orf57, GFER, CDK2AP2, MFGE8, CHAMP1, ATPAF1, KIF24, PPIA, NCOR2, DPM2, MRPL13, SET, UBL4A, HELLS, UBE2S, HINT1, H1-4, ZNF519, CDT1, CDC25B, PTRHD1, RNASEH2B, PAXX, SGCB, MYBL2, SMDT1, SKP2, COPE, RPS26, FDPS, SMIM19, NDC80, NDUFA3, ARHGAP19, COMTD1, RPL14, HIGD1A, STUB1, INCENP, POLR1E, H4C8, RBM17, E2F8, COPRS, RPL27, MRPL17, KIF14, OST4, SLC25A10, DDX11, SLC2A4RG, DRAP1, NDUFV1, AP1M1, RPL37A, MXD3, PLP2, CCDC150, AURKB, MKI67, RPS24, ADSL, ARHGDIB, ATP5IF1, SNRNP27, NONO, ISCA2, ZNF672, EDF1, THOC3, RFWD3, CHAF1B, SELL, PDZD11, SDHA, PMM1, BTF3, KNL1, PGK1, MAGOH, CALM1, SERBP1, HNRNPD, KRR1, TRIP13, TRAPPC2L, ZW10, GNAS, SNRPE, RPS27A, NUTF2, CCNG1, IRF1, ANXA2R, SMARCD2, PPP1R35, TAF5, KIF22, TIMM17B, VPS29, E2F7, AKR7A2, CUTA, RPL4, SH3GLB2, VBP1, TMEM59, STAT1, NDUFB11, DCXR, TDP1, RPS9, TSR3, H3-3B, PRDX6, ERG28, XRCC5, MIF, RASGRP2, RPS19, YEATS4, CENPS, DCK, RPL18, NDUFS8, ARL6IP4, H1-1, SAE1, HMGA1, ATP5PD, PAGR1, KLF2, CCDC28B, CBX5, PSMG3, TMEM97, SSRP1, FIRRM, DMAC1, ASH2L, HADH, RBFA, H2AC16, TRAIP, LDHA, HAUS8, H2AC20, ZNF524, PSMA3, TXNDC17, MED31, FBXO45, POLQ, PAFAH1B3, EXOSC8, SQLE, TIMELESS, PKP4, LGALS3BP, GBP5, TRPT1, CFAP20, PPP2R3B, SNU13, MDH1, SLFN13, KGD4, NABP2, DDX39A, GTPBP8, ATP5MJ, ZDHHC12, CCDC25, LAMTOR2, HMGB3, SUMO3, H2AC14, RPA3, EEF1B2, CALM2, SRSF3, ARHGAP11B, POP4, ACTL6A, PRDX4, EEF1A1, PDAP1, ADA, RPL37, EMC6, BCL7C, RGL4, ATP23, CASP8AP2, CTCF, ENO2, UBE2L6, PERP, GRHPR, ADRM1, EBP, RPS21, MT2A, NKG7, PPP1CA, HMGN2, SRRM1, PLK4, TPR, UCP2, FXYD5, ASF1B, ATP5MG, SLC50A1, PPP1R18, ALDOC, NUDT15, SNRPB, RPL12, ODF2, KIF18A, UQCR11, PRIM2, IMPDH2, LSM5, EIF5A, RAB8A, PCNT, TMEM109, RBMX2, SMC1A, PIH1D1, MAPK3, DNMT1, HAX1, THYN1, CTSC, ARL6IP1, H3C8, MCM4, H3-3A, LIG1, C21orf58, HDAC1, CEP57L1, PDS5B, UNG, SCG5, VKORC1, FAM111B, ATAD2, CDKN2A, CDC7, CD38, GMPS, SEPTIN6, ELP6, DHCR7, PUF60, PHPT1, CCNE1, MCM8, ACP1, IAH1, FAM184A, GINS1, MGME1, PNP, HAUS1, RNASEH2C, PPP1R7, POLE4, MPST, CBR3, SSX2IP, ASF1A, CENPP, TPM3, SLC25A40, ZNHIT3, MCMBP, HSP90AA1, TOPBP1, H3C2, RPL11, KEAP1, ANP32E, UPF3B, PGAM1, RGS19, CCNF, TMEM237, NDUFS3, CENPU, BUB1, IFITM2, SPCS1, HLA-DRB1, HMGXB4, CBR1, CFL1, ARPC2, TMEM258, CLPP, PHF5A, TOMM6, GSTP1, TUBA1B, THOP1, RRP36, POGLUT3, PRC1, FANCD2, HTRA2, PRDX1, SMC3, GRK2, COPS9, FIBP, C9orf40, H4C5
